Paper: PMC3735544
Source: Rummagene, which extracts columns of genes from supplementary tables. Genes are given as human symbols even where the study used another organism, and not in the table's order.

Column: pone.0069441.pdf-16-Genename
Genes (5): PAPLN, MMP16, MMP14, MMP1, MMP20
